Source: Rummagene, which extracts columns of genes from supplementary tables. Genes are given as human symbols even where the study used another organism, and not in the table's order.

Genes (7): ANGPTL4, DDIT4, GAL3ST1, MUC12, SELENBP1, SULF1, TNFAIP3
Column: cancers-15-03350.pdf-2-Common

Paper: PMC10340606
